Paper: PMC7537572
Source: Rummagene, which extracts columns of genes from supplementary tables. Genes are given as human symbols even where the study used another organism, and not in the table's order.

Column: Table_1.XLSX-Table_S9-Unnamed_1
Caption: DEGs in our patient are also up- or down-regulated, respectively, in patients with 47,XXY (**Supplementary Table S10**)  A list of genes up- or down-regulated genes in the pateint versus control males and in KS (Klinefelter syndrome) patients versus control males  Click here for additional data file
Genes (46): CCL3, BCL2A1, CXCL1, KLF4, JUNB, MAP4K4, TUBA1A, REL, FOS, MAP3K2, ITGB1, LY96, NFYA, SP3, TNF, IRS2, ITPR2, RGS2, CXCL8, TANK, CCL3L1, EP300, APAF1, IER3, CASK, ZEB1, NFKBIE, NFKBIA, TNFAIP3, CSNK1A1, PTGS2, JAK2, CFLAR, CXCR4, SOS2, PER1, JUND, MCL1, NR4A1, ATF4, ROCK1, HSPA5, DUSP1, NFAT5, JUN, TUBA1C

Column: Table_1.XLSX-Table_S10-Table_S10_A_list_of_genes_up-_or_down-regulated_genes_in_the_pateint_versus_control_males_and_in_KS_patients_versus_control_males
Genes (44): MAP4K4, ANXA1, ANKRA2, MAN1A1, BTG2, BOD1L1, BEST1, ARHGAP31, HAGH, RNASEK, NMI, RPL39, TAF1, RPS27, SOCS3, TUBA1A, CHSY1, DUSP1, SRSF5, HOOK2, EPC2, ZC3H12A, TMEM229B, CLU, SAT1, RPL27, ARRDC4, JUN, MED13L, SYNE2, ITPRIP, IER2, RBMS1, LAMA5, APC, RPL11, SP3, TAB2, ZMIZ1, SETD2, TNFAIP3, CEBPB, MZT2B, KIF5B
